Paper: PMC11456800
Source: Rummagene, which extracts columns of genes from supplementary tables. Genes are given as human symbols even where the study used another organism, and not in the table's order.

Column: main.nxml-Table_1-Target_molecule
Genes (8): AFP, BSG, EGFR, ERBB2, KLRK1, MSLN, MUC1, PROM1
